Paper: PMC11316366
Source: Rummagene, which extracts columns of genes from supplementary tables. Genes are given as human symbols even where the study used another organism, and not in the table's order.

Column: 11658_2024_625_MOESM1_ESM.docx-0-Gene
Genes (14): ZDHHC9, ZDHHC18, ZDHHC5, ZDHHC20, ZDHHC8, ZDHHC17, ZDHHC19, ZDHHC21, ZDHHC15, ZDHHC3, ZDHHC6, GAPDH, ZDHHC2, ZDHHC7
